Gene lists read by software from the paper's tables and supplementary files (Rummagene). Names were converted to human gene symbols, whatever the organism studied; row order is not kept.

Genes (8): GAPDH NR5A1 RUNX2 TCF21 AMHR2 WT1 RPP30 RUNX1
Column: elife-83291-supp1.xlsx-qPCR-Target
Caption: the positive control was gDNA plus TF Library #1. Primer sequences are listed in **Supplementary file 1**  List of oligonucleotides.This file contains all the oligonucleotide sequences used for this project

Genes (35): NR4A1 ZFPM2 KLF2 NR1H2 KLF4 YBX1 NR2F2 FOS JUNB ATF4 FOXL2 ELK1 WT1 HOXC9 HOPX CEBPD FOSB TAF4B RUNX1 MAFF GATA4 KLF6 MYC EGR1 TCF21 LHX1 NR5A1 JUN PPARG EMX2 RUNX2 TOX2 TSC22D3 ZBTB16 LHX9
Column: elife-83291-fig2-data2.docx-0-TF
Caption: motifs (Kramme et al., 2021a). The list of TFs (35 in total) is in **Figure 2—source data 2**  List of transcription factors (TFs) included in libraries 1 and 2

Paper: PMC9943069
